Paper: PMC10801647
Source: Rummagene, which extracts columns of genes from supplementary tables. Genes are given as human symbols even where the study used another organism, and not in the table's order.

Column: Table_1.XLSX-TargetMineALSsorted-HDAC6
Genes (77): ACTN2, ACTR1A, ACTR1B, AKAP5, APPL1, ATG3, ATG4C, CAMK2A, CASP3, CASP7, CASP8, CASP9, CCT2, CCT3, CCT4, CCT5, CCT6A, CCT7, CCT8, CHD4, DCTN2, DIABLO, DNAJB1, DNMT3A, ERN1, FADD, FAS, GABARAP, GATAD2B, GRIA3, GRIN1, GSK3B, HDAC1, HDAC2, HDAC3, HDAC6, HDAC7, HDAC8, HMG20B, HSPA5, HSPA9, HSPD1, HSPG2, KCNB1, KCNV2, KDM1A, LRRC49, MAP1LC3A, MAP3K5, MAPK1, MBD3, MTA2, MTA3, NOS1, NR3C2, P2RY12, PHF21A, PPIA, PPP3CB, PTK2, PTPRC, RAMP1, RARA, REST, RPA1, RPS6KA1, RPS6KA2, SAP18, SLC25A4, SLC25A5, SLC25A6, TARDBP, TCP1, TUBA1C, TUBB1, TUBB2A, VCP
